Source: Rummagene, which extracts columns of genes from supplementary tables. Genes are given as human symbols even where the study used another organism, and not in the table's order.

Genes (442): MXRA8 LIMA1 LRRC17 FOS HLA-C PRDX4 ACKR1 MMP2 F2R TIMP1 COXFA4L2 SFRP4 FKBP10 TFPI2 EGR1 SMTN MCAM S100A16 C1S C3 SEMA5A MYLK PCOLCE ECRG4 CCL14 GAP43 ANKH FAM114A1 DPT VCAM1 TSHZ2 AEBP1 FABP3 ELN PTN ENG GMDS OS9 FGF7 TFPI PRUNE2 CNN1 RCN3 HLA-DQA1 PPP1R12B IGFBP4 NCOA7 FMO2 PRELP COL5A1 TNFAIP6 SCX CDKN2A S100A10 MAFB TMEM176B LSP1 FN1 FCGRT MMP21 NPDC1 SUSD5 LUM GPX8 NEXN PPIB LMOD1 CFH C7 DKK3 ASPN SYNE2 LTC4S APOE PLAT CTSF FILIP1L LGALS3BP F13A1 LPP C1QC SCRG1 PLPP3 THBS2 ATP1A2 PLN FBLN2 CCDC3 RARRES1 KCNT2 FLNA PTGDS ADD3 SLC25A4 IGFBP6 DSTN EMP1 SLC22A3 TCEAL2 CYTL1 RCN1 AKAP1 MYDGF SFRP2 KLF2 COL15A1 BEX2 MAF GOLM2 CPVL CLEC14A IGF1 MFAP4 ARHGDIB IL34 HLA-E RGS5 ACTA2 CSRP2 IFI16 SERPINE2 IKBIP NET1 CD55 ZFP36L1 AKR1C2 VCAN CTSZ CTSC MATN2 GIMAP7 IL32 TNXB SELENOP CSRP1 COL6A3 UNC5B CCL19 PHLDA2 FOLR2 AGT PPP1R3C MRPS6 FOXN3 C12orf75 C1QA INTS6 LDB3 CD34 DES GNG11 COL6A2 FBLN1 HSPB8 GALNT15 FBN1 SERPINE1 SMOC1 BST2 FOXS1 BICC1 TC2N KRT17 PODN SOD3 SPTBN1 PECAM1 CDH11 COL1A2 S100A13 ALDH1B1 ITGA8 ITM2A EFHD1 IGFBP3 SPARC CTSA HLA-DRB1 CERCAM CYP1B1 MSX1 DIO2 SYNM IFITM1 CD14 EFEMP1 COL6A1 MGST1 RTN1 SFRP1 SORBS1 HTRA3 TIMP3 IRAG1 RRBP1 PMP22 ABI3BP HLA-DMA ACTC1 HLA-DQB1 LDOC1 COL5A2 TMSB10 C1R CCL2 ECM1 LOX HAND2 RRAD HEXA LAMB1 SLC14A1 CD68 ADH5 CLEC11A CFL2 PRSS23 PDGFRB RASL12 TGFBR2 ART4 FSTL1 RPS4Y1 DPP7 APCDD1 MRC1 RAMP3 BGN ACTN1 LAMA2 LAPTM5 NPC2 PLVAP CD302 RBPMS HSPB7 VAMP8 VSIG4 EMCN SERPINF1 MARCKS TAGLN2 SLMAP PCOLCE2 VWF SMAD9 THY1 CD74 COL8A1 STEAP4 TES ADRA2C CTSH SH3BP5 CYBA PLEKHO1 OAF EPHX1 MRC2 GSN KDELR2 C11orf96 DAB2 NUCB2 EGFL7 RASSF3 RAP1A CD59 PLD3 NPNT KCTD12 ACTG2 CRLF1 GPX3 DUSP26 CD248 MXI1 COMP CHPF TNC FAM3C NRP1 SBSPON CKB TGFBR3 ARHGAP18 LBH CCN2 RNASE1 TNFAIP2 PLTP TYROBP SRPX PLAC9 ITGA7 JUN HLA-B COL3A1 HACD1 COL4A1 BCAM LTBP2 MYL9 ST6GAL2 TNS1 KDELR3 OMD PLXDC2 CTSK LY6E NBL1 RAMP1 TSPAN4 CXCL14 PDLIM3 MS4A6A MMP23B RERGL MS4A7 ABCA6 KLF4 FABP5 SYNPO2 MRPL33 KCNA5 SPRY1 MS4A4A DCN SLPI HLA-DPA1 SH3BGR NIBAN1 GGT5 AIF1 ZNF385D MYOCD APOD PLPP1 CRABP2 HSPA1A CD163 NCS1 CALCRL LRRC75A SLC38A2 CNTN4 PDGFD PPP1R14A VMP1 SORBS2 SPEG BEX4 STAB1 ABCA8 IL33 TCF4 CTNNB1 FCER1G THBS1 ISLR ITGBL1 HLA-DRA PDGFRL GPM6B CCL21 TMEM204 MFAP5 CTSS MYH11 TPM3 C1QB KCNMA1 LRRC32 PPP1R12A PI16 MAP3K20 RHOB TNFSF10 IER2 AKR1C1 CFD PLA2G2A JUNB KRT7 TPM2 CTHRC1 UACA LTBP4 PALMD HLA-DPB1 FILIP1 SULF1 DACT3 CLDN5 TENT5A RAMP2 MGP NPR1 ACKR3 POSTN IFI27 TYMP LRP1 CAMK2G ANGPT1 TXNIP SOX18 IER3 GAS1 PLSCR4 KCNMB1 PCDH10 CHRDL1 TM4SF1 FXYD5 CXCL12 CDH19 KRT18 ADH1B COL1A1 PDGFRA DEGS1 CRISPLD2 FABP4 PTP4A3 SCARA5 CCDC80 ARHGAP29 TGFB1 GAS7 LDHB HSPB6 IGFBP5 PLCG2 TNFRSF11B ID2 PPIC TMEM176A CRTAC1 COL12A1 FAP AKAP12
Column: mmc3.xlsx-SMC_subclusters-SMC_subclusters_Marker_genes_of_sub-clusters_of_SMC_cluster

Genes (438): GNG11 SYNPO2 SLC14A1 PLCG2 LPP EMCN FILIP1L CTSS CD302 CTSF SFRP1 PCDH10 RBPMS CLDN5 TNFSF10 IGF1 PLVAP MYOCD CHRDL1 F2R CTSK MRPS6 PTGDS RRAD MAF CD14 PCOLCE LAMB1 ISLR NRP1 ADD3 PPP1R12A MMP2 INTS6 NET1 PPIB SYNM MYH11 KRT7 SULF1 VMP1 ADH5 TNFAIP6 APCDD1 KCNT2 GALNT15 STEAP4 CTNNB1 CCL2 LY6E HEXA CTHRC1 BICC1 ACTA2 AKR1C2 GSN ARHGAP18 PPP1R14A DAB2 MYLK THBS2 KCNA5 PRELP ACKR1 IGFBP4 PLN MAFB MFAP4 OMD CCN2 MAP3K20 MXRA8 PDGFRA EFEMP1 TSHZ2 HTRA3 CYTL1 HAND2 APOE CCDC80 ITGBL1 ANKH DSTN LRRC17 TAGLN2 SRPX DIO2 ECM1 FOS NEXN ITGA8 UNC5B S100A16 ARHGAP29 IL33 NCOA7 VCAN SMTN STAB1 PPP1R12B PTP4A3 ABCA6 SOD3 ITGA7 LIMA1 SCX MS4A7 GAP43 SFRP2 COL6A2 HACD1 KRT18 C3 PPP1R3C FGF7 HSPB8 THBS1 KLF4 JUN TXNIP ATP1A2 LRRC32 PLTP FOXS1 COL5A1 SORBS1 PI16 COL12A1 FCGRT PRUNE2 JUNB RCN1 RARRES1 DES ASPN FOLR2 KCNMA1 MRPL33 CDH11 COL8A1 BCAM SPEG POSTN FBN1 MXI1 KRT17 GMDS IRAG1 GIMAP7 HSPA1A C1R CTSC BGN NCS1 ID2 SYNE2 TMSB10 FSTL1 MYL9 BST2 CDH19 MARCKS COL6A3 APOD SEMA5A S100A10 SPTBN1 COL1A1 CKB GAS7 HLA-C SLMAP VCAM1 TGFB1 AKAP1 TCF4 RNASE1 CSRP2 TGFBR3 CTSH CLEC11A CPVL CAMK2G BEX4 PECAM1 SPRY1 PALMD EFHD1 FABP3 RPS4Y1 IER2 PLXDC2 MRC1 SCRG1 LAMA2 COL1A2 LDHB NPDC1 TYMP IER3 AGT RASSF3 TPM3 EMP1 CRISPLD2 RAP1A C12orf75 CALCRL GAS1 PDGFD ADH1B LRRC75A CD59 NBL1 RRBP1 EGR1 TMEM176A SMAD9 EGFL7 CXCL14 CRABP2 CCDC3 KCNMB1 ZFP36L1 DCN CD55 CD163 PLAT HLA-DMA DUSP26 OAF C1QA COL15A1 PDLIM3 COL6A1 FBLN2 HLA-DPB1 EPHX1 AKAP12 RTN1 SBSPON PRDX4 HLA-DQB1 DKK3 FN1 FBLN1 CTSA VSIG4 SCARA5 CD34 SERPINF1 LSP1 FABP4 IFI16 COL5A2 TNFRSF11B ACTG2 KDELR3 AIF1 HLA-DRA TMEM204 COMP CYBA TC2N IFI27 C1QC MGP NIBAN1 TGFBR2 LAPTM5 BEX2 COL4A1 SMOC1 CYP1B1 NPR1 CNTN4 CLEC14A SOX18 PLPP3 LDB3 ABCA8 ACTC1 FOXN3 PHLDA2 LBH CSRP1 PLEKHO1 RCN3 RAMP1 SLC22A3 ZNF385D RAMP2 TNS1 S100A13 CNN1 MRC2 CERCAM KLF2 TIMP1 FMO2 PLA2G2A SLPI IFITM1 TNXB LMOD1 MS4A4A LTBP2 TM4SF1 ARHGDIB HLA-B HLA-DQA1 ELN TCEAL2 NPC2 PCOLCE2 IL32 SUSD5 CRLF1 FKBP10 SLC38A2 RGS5 LGALS3BP MYDGF GOLM2 IGFBP6 UACA GGT5 SLC25A4 SH3BGR CTSZ SFRP4 CD248 CFD FAM3C FABP5 PDGFRL PLSCR4 KCTD12 HSPB7 FAM114A1 F13A1 SERPINE2 MMP23B CFH DACT3 HSPB6 GPM6B TMEM176B MGST1 CD74 ANGPT1 KDELR2 TNC RASL12 TPM2 ST6GAL2 CD68 PLAC9 SORBS2 ART4 MATN2 IGFBP3 HLA-DPA1 DPP7 COL3A1 COXFA4L2 TSPAN4 VAMP8 AEBP1 PTN LUM ITM2A SELENOP SERPINE1 LTC4S LRP1 PRSS23 PLD3 IGFBP5 IKBIP TIMP3 TNFAIP2 LOX CCL19 FLNA GPX3 LTBP4 DPT FILIP1 TYROBP ECRG4 MCAM TFPI NPNT C1QB CXCL12 IL34 PODN THY1 CDKN2A TES SH3BP5 LDOC1 RHOB CRTAC1 FXYD5 GPX8 MSX1 HLA-DRB1 RAMP3 C11orf96 CHPF FAP ACKR3 PPIC HLA-E CFL2 PDGFRB C1S AKR1C1 ADRA2C RERGL TENT5A FCER1G NUCB2 MFAP5 ABI3BP PMP22 OS9 ALDH1B1 SPARC VWF PLPP1 C7 ACTN1 MS4A6A ENG TFPI2
Column: mmc3.xlsx-SMC_subclusters-Unnamed_7

Genes (489): MFGE8 IER2 DPYSL2 SERPING1 SSTR2 OLFML2B MYC HIC1 HGF WFDC2 FXYD5 NTRK2 CDH6 UBA2 MCAM PFN1 CNN1 PLS3 RNF115 ECEL1 LGALSL GPR20 NTN4 COL4A1 HLA-B EPB41L2 CP RGS7BP ARHGAP6 PRSS23 MAPRE2 PLK2 IL1R1 ABCC9 NCKAP5 NTF3 GPRC5C PPP1R14A TCF15 HCFC1R1 AKAP1 MRPS6 CX3CL1 ITIH5 TLE2 ARPC2 FHL2 CLMN SGCA PCBD1 TNXB NABP1 MYO1B CCN1 PDGFA GPM6B ABR COX7A2 HLA-C MYOZ1 PROCR EPS8 ANGPT1 REV3L ENTPD1 ADIRF AVPR1A ACTA2 SNCG INPP4B LY6E MSRB3 RERGL CLEC3B CSRP1 TWSG1 FILIP1 MSRB1 PDCL3 TRIM47 ACTR3 APOE MYH9 HSDL2 CKMT2 PLPP1 PDLIM5 SPEG ITGA3 GGT5 CASQ2 CLU NPTN STEAP4 ID2 RASD1 IGFBP6 EFEMP1 MYO10 FMOD C1orf21 THRA LDB3 OAF TBC1D1 KRT18 CXCL12 WTIP PPP1R1A FXYD6 COLEC11 CRLF1 CD44 FSTL1 ZFYVE21 SERPINI1 SGIP1 GJA4 MAGED2 SOD3 SLC25A4 TPM2 TGFB1I1 TMEM119 MYOCD TBX2 ENTPD3 C11orf96 SORT1 LINGO1 BMP2 CRYAB NHERF2 ITGA8 IL32 CYGB TOB1 CTNNB1 DMPK FGF10 TMEM51 PDLIM4 SYPL1 CEBPD ARID5B CTSC PLTP NR4A1 SAMHD1 RBPMS2 CAPZA2 KCNA5 C1QTNF2 GUCY1A2 ANGPT2 MT1F NTRK3 PIK3R1 ROCK1 RAMP1 CALCRL LHFPL6 DBI CNN3 PLPPR4 CAV2 WDR1 HOPX SH3BP2 TNFRSF12A H4C3 PDE1A LIMA1 RASL12 NNMT MYLK TMEM38B SBSPON RHOB ASAP1 C1S LAMB1 FAM107B TSC22D1 ACVRL1 ARHGEF10L PLN COL1A1 CCN2 DYNLT1 CFHR1 ERRFI1 TIMP2 CCDC80 CCDC71L TYMP CSGALNACT1 GPX3 MGST2 LRRC10B SLC1A5 PELO PDLIM3 GEM FMO2 OLFML2A FN1 PROS1 NRGN APOC1 FLNA LAMA4 ABCA8 LRRC17 PDLIM7 PRPH CFD NCS1 SH3BGRL DAB2 AKAP6 SYNM ACTG2 IMMP2L CYBRD1 CAMK2D NDUFB7 MYH11 IGFBP4 ESAM C12orf75 CACNA1A NDFIP1 SASH1 INPP5A GADD45B MDK NIBAN1 PSMB8 HACD1 RALGPS2 CD36 PHLDA3 ADH1B NOL3 PCOLCE PLCG2 DACT3 DES OR51E1 LTBP4 PEAK1 ID1 COL1A2 COPRS GAS6 SLC7A2 TCEAL4 CAMTA1 SLC8A1 ID4 MYBBP1A SORBS2 CD9 MARCKS ECRG4 MEF2D EPHX1 PMP22 THY1 NINJ1 PMEPA1 COL3A1 NBL1 PTP4A3 HEY2 KIF1C FRZB NIPSNAP2 RBM24 VGLL3 MRPL33 AGT FGF7 FBXO32 CALM3 AEBP1 CCL19 PRXL2A SELENOW ACTN1 PIP5K1B IFI16 TMEM176B C1R MAP3K20 YWHAH NET1 ATP1A2 CTDSPL ARHGDIB EMP1 IGFBP2 RCAN2 HSPB1 ATP2B4 SEMA5A CNR1 WFDC1 PPP2R5A LGI4 PCDH9 ADGRL3 TSPAN4 OSMR NRP1 CCDC107 ETS2 SRPX MYOM1 PALMD KLHL23 CSPG4 CHMP4C RCN3 SORBS1 PPP1R12B HRH2 ASPN CAVIN2 ITIH3 C7 CCL21 GADD45G HES4 PALLD SLMAP UACA USP2 FAM162B AOC3 CD82 MYL9 PLP2 MGP SMTN SLC38A2 S100A13 SYNE2 REM1 RAMP2 TIMP4 PKM IFITM1 ARHGEF7 BBLN NCOA7 CCL2 DAAM1 LIMS2 RGS5 CSDC2 SYNPO2 LAPTM4B COXFA4L2 TSPO TMEM176A ITGA1 PPP1R12A CORO1B LMCD1 KLF2 NUDT4 CCL26 CHRDL1 ARHGAP15 RGCC COXFA4 ITPK1 ADGRF5 RASSF3 HSPG2 RALY KCNMB1 PSMB9 TFPI NRIP2 ADAMTS5 VMP1 FRY PPP1CB COX8A S100A10 ADISSP CAP1 CABP1 ZFHX3 ACKR3 GPC3 SUSD5 GYPC PPP1R12C MAFB PLEKHH2 CAP2 KCNAB1 CCDC102B NID1 ACTC1 RFTN1 NRARP MTHFD2 WNT6 SVIL HEXIM1 PHLDA2 HLA-E ZBTB7C RARRES2 COL6A3 MYL6 IL6ST FAM13C TMSB10 KCNJ8 CCDC3 PRRX1 ZEB2 ARPC1A PTGER1 CSRP2 CRIP1 HSPB8 DSTN ZEB1 RPL22L1 CLSTN2 MPZL1 CBLN1 INMT ASPH TIMP1 PPIB TMT1A COX17 LRRFIP1 PODN PRPSAP1 RAP1A CABIN1 CAVIN3 ILK FST TIMP3 MAP3K7CL CITED2 TNFRSF1A CD302 BCAM TCIM LBH KCNMA1 ANAPC16 CAMK2G MGST3 CRIP2 MXRA8 MICAL1 PLEKHO1 LTBP1 TLE5 PGF TM4SF1 CYBA COX20 CFH MOB2 FABP5 TUBA1C NMNAT2 DSE LDOC1 TGFBI PRKAR2B FBLIM1 SH3D19 NT5DC2 CARHSP1 AMIGO2
Column: mmc3.xlsx-Microvasculature_0vs1-Microvasculature_0vs1_Differentailly_expressed_genes_in_comparison_between_Microvasculature_sub-cluster_0_and_1

Genes (641): UCP2 IL32 ARHGAP18 LMAN1 CYRIB CD93 CPQ ANXA1 TMX4 HDLBP PLEK BICC1 RASL11A RHOBTB3 NUPR1 PRG4 ABCC9 LYZ VSIG4 HSD11B1 DCN USP53 CTSF FRMD4B C1QTNF3 MFAP5 PODN DUSP23 CLEC2B SNCG TMEM45A PRRX1 C16orf89 MSR1 LYVE1 LY6E RNASE6 RAMP3 ABCA8 PIR EFEMP2 NFIC CCL4 H2AZ1 MSX1 REXO2 NBL1 MGAT4A MS4A7 PHGDH TIMP2 CCN5 EGFL7 MXRA7 TMT1A CERCAM CD84 LAIR1 VMO1 GLT8D2 CARD16 FGL2 LRP1 RORA MACROH2A1 SLC16A3 CYTL1 ALDH1A1 EPHA3 IGFBP6 MPEG1 FKBP10 DCLK1 CD37 SH3BGRL PI16 PPP1R14A ALDH2 SORT1 ZBTB20 PTGDS IFI27 COL1A2 ARID5A MGST2 NT5E PTP4A3 ADGRL4 TNFRSF11B HLA-B IER3 RERGL NIBAN1 PRDX4 IL11RA AHI1 FCGBP RCN3 PCOLCE2 IGFBP2 HLA-DMB LIMS2 INPP4B FBLN2 SCARA5 SGK1 GOLM2 WDR1 GFPT2 ACTN1 SYNGR2 STMN1 F10 CAV2 ISLR GIMAP4 NRP2 TSHZ2 ABHD14A C1orf21 PPP1R15A COL5A1 CCL4L2 C3AR1 SPON2 GPSM3 PLEKHO1 GJA4 F13A1 CLEC14A PLSCR4 PDGFRA SERPINE2 ANTXR1 CXCL14 PRELP TMEM237 NHERF2 MYDGF FCGR2A LXN SMAP2 RARRES2 SRGN RCAN2 MT1X GXYLT2 MYH9 TPST1 FABP4 ITGA8 BGN GIMAP1 FILIP1L HTRA3 GAS1 ATRAID PLVAP CHCHD10 CD83 SOX18 RAMP1 PROCR CPM CCL3L1 DDR2 TYROBP ENTPD1 PPP1R12B TENT5A PDGFD MCAM IL17D RBP1 ID1 SLPI ADD3 MSN GNAI2 COL5A2 OLFML3 IL33 HLA-DQB1 CAV1 ROCK1 ISYNA1 CFH OLFML1 TFPI HLA-DRA HLA-DMA PALM SFRP1 FABP5 SRPX2 GPX8 IL1R1 HLA-DPA1 CALU AEBP1 GPNMB LAMB1 PLXND1 TSKU GPC6 ACTG2 COL18A1 HLA-DQA1 LCP1 CDH11 CPE MS4A6A AOC3 CBR3 CXCL2 CHPF A2M SMTN CRLF1 NFYB UGDH LTBP1 VEGFB CD163 ITGBL1 MCTP1 CRABP2 CLDN5 MGST1 ZCCHC24 APCDD1 ITGA7 COPZ2 CAP1 C11orf96 CSRP1 SFRP4 ATF3 TSPAN4 C1QB INMT IQGAP2 NEGR1 CD34 CRIP2 LST1 CCDC80 C3 CCN1 PPIC TMEM98 RBPMS CADM3 MMRN2 LRRFIP1 SPP1 UAP1 LGALS3BP NRN1 KCNMB1 ABLIM1 LOXL1 GSTM5 FLT1 CLEC7A ADAMTS5 ARHGDIB RAP1A PECAM1 COL6A3 CYGB PABPC1 G0S2 HLA-DRB5 NOTCH3 DPYSL3 CYBRD1 NNMT ACTN4 ALOX5AP CLMP ECM1 SERPINF1 PIK3R1 C1QC FBLIM1 CCPG1 GMFG OSR1 CXCR4 DBN1 LSP1 EPHX1 SPI1 CLDN11 SCPEP1 PLAGL1 EMP3 HSPA1A C7 F2R RAB34 TIMP3 CSRP2 EPB41L2 SPOCK1 GIMAP7 SLC16A4 RASSF3 SLMAP MT1E MEDAG ITM2A BTG1 PDGFRL HLA-DPB1 PLXDC2 SMIM14 CYP4B1 IRAG1 CDKN1C CDO1 MMP2 FLNA EFEMP1 TM4SF1 CHPT1 CD248 SPECC1 EFHD1 LAPTM5 LTBP2 PKDCC MFAP4 CCND2 MPZL1 ITGB2 LRRN4CL LOX PBX1 SYNPO2 SPATA6 FAP MNDA PID1 SUSD5 ANGPTL1 PLAC9 CTSS PLCG2 MT1M BCAM ADAP2 TPM2 COL14A1 RRAD ANKRD35 LEPR TPST2 CD53 FXYD1 COTL1 RNASE1 CMIP PTPRC EMCN C1orf162 FBLN1 CLEC11A PTN FMO2 RGS1 ANK2 PLN FYB1 CCN2 ASAH1 CTSC HLA-DRB1 TIMP1 ALCAM TBXAS1 CD74 NFE2L2 LTBP3 GSN MATN2 LYN FHL5 MRC1 BOC SLA CYBB TXNRD1 FGF7 SYNE2 LUM SESTD1 AOX1 MGP LGALS9 ABI3BP PPT1 PFN1 C1S VASP RBP7 TSPAN7 SFRP2 MYOC IGSF6 LAMA2 ADH1B SSPN NRGN CAPZA2 MAFB OAF GLT8D1 FAM3C HIF1A ACTR3 COL1A1 MEF2C GPR34 EHD4 OMD ZYX LBH MRC2 GPX4 TGFBR3 PLPP3 SEMA3C HCST HCLS1 VKORC1 ABCA6 LTBP4 FN1 RBMS3 MYH11 PPP1R12A SELENOS GFRA1 PMP22 FCER1G SULF1 YWHAH TNS1 PTGFR NUCB2 SPARC HSPB7 FOLR2 PLA2G2A CXCL3 FCGR1A COL4A4 GPR183 AKR1C3 NCF4 MYL9 XG CTSK GPX3 FAM114A1 P4HA2 CKB CYB5A CCL3 ACTB MT2A FSTL1 DHRS3 DPT MEIS2 NFIA SRPX OGN ACKR1 LMO3 SGCE FGFR1 SPON1 C5AR1 LARP6 ECSCR SPRY1 SPTBN1 MAF CES1 MYLK TMEM88 SERPING1 CNN1 GPM6B LPP FCGR3A PLEKHA5 CYYR1 CFD HYAL2 ERLEC1 ARL6IP5 EPAS1 PDGFRB CST3 ESAM SH3D19 VWF NFIX FBN1 IGFBP7 PRRX2 VCAN TNFAIP3 KCNK15 TSPAN8 MMP23B FMOD CSF1 RRBP1 ARRB2 GALNT15 CXCL8 GSTM3 F3 SLCO2B1 SNED1 PPA1 ITGA6 ACTC1 RGS5 CHRDL1 TNXB MYL6 RASSF8 SDF4 LAP3 MFAP2 VAMP8 EFHD2 ACTA2 CRISPLD2 TGFBI UCHL1 VIT ARHGAP21 THY1 COL3A1 TGFBR2 TSPAN14 C12orf75 LMOD1 TINAGL1 LIMA1 CP ZNF503 FIBIN AKR1C2 ABCA10 PTGIS FKBP11 TBC1D1 SLIT2 IER2 ABCA9 CFL1 GLI1 PDPN ARF4 FEZ1 ELN CORO1A CEP126 AR CRIM1 EMP1 NPNT SH3BP5 SLC25A5 AP1S2 IL6ST CLU PTPRE CXCL16 NFIB LRRC32 RCSD1 NID1 S100A13 IGF1 PTPRB RARRES1 TNFRSF1B MS4A4A AKAP12 C1QA C1R BDH2 PCOLCE HES4 S100A9 FLRT2 CSF1R COL6A1 TREM2 ETS2 KCTD12 CD14 COL6A2 SVEP1 ECRG4 S100A10 NAV1 ATP5MC2 SORBS2 COMP KDELR3 GOLIM4 ACKR3 APOD AKR1C1 STAB1 ADGRD1 CD36 NDN ANGPTL5 LPAR6 GAS7 LHFPL6 CAB39L MXRA8 AIF1 EVI2B AQP1 FBLN5 PHLDB1 TWIST2 OSR2
Column: mmc4.xlsx-SupTab3-Unnamed_7

Genes (1936): SYT11 PRSS23 THUMPD2 PHF1 EFEMP1 PPP1R3B PMP22 CYTH3 CMPK1 FGFR1 RCC1L CRISPLD1 TMEM14A VSIR PEPD TPM1 NLRP1 MRGPRF YTHDC1 CCDC85B RAB32 DDX1 HIGD2A MECOM MXI1 DUT CITED4 WAPL TERF2IP CAV2 POLR2E TAX1BP3 CDKN2C LGALS1 JAM2 SEC14L1 BRD7 SCOC GNAQ FXYD6 PLOD1 PHF6 MGST3 CISD2 SGCB IL34 TMA7 RPL7 PLXDC2 MYLIP GOLM2 ARPP19 AFF4 PPFIBP1 EDIL3 ANP32A TMEM205 PKDCC ADAMTS5 PLPP1 DNAJC21 EMC10 WWP2 FMOD CHPT1 NTRK2 PCOLCE ANXA5 NDUFA13 CHLSN PRUNE2 TOB1 PLBD1 RGN ZRANB2 IQGAP1 HLTF DPT MPHOSPH8 SLIRP EVL RPL37A PCSK7 MFAP1 TRPS1 SMC4 PI16 CPVL DDX24 JADE1 LMO7 C1RL JUNB PINK1 CBX7 IGF1 MSRB3 B2M AP2B1 MNAT1 HAS2 HAPLN1 RPL10A ATP5IF1 FKBP9 OSR1 TCEA3 SLC3A2 SCARA3 CPEB4 FAM13C PLA2R1 PCMTD2 PCDH9 LGALS3BP ARPC1B COL21A1 DBN1 PTN NUCKS1 LMO2 CYB5R3 SEC62 ANP32E PNMA1 SMIM10 DAPK3 FAT1 ATP5PF HNRNPA3 F2R DAG1 APP RPL39L PTMA SNRPA1 PJA2 LSM6 PCNP ANG RCOR3 SUB1 SAMD4A ENG SERPINF1 MEIS2 MYH11 JAGN1 MEF2C PLIN2 DYNC1LI2 TMEM45A RPS10 FBN1 LNPK THAP5 SIPA1L1 ANGPT1 SPARC CCDC3 ZC3H13 SMOC1 COL16A1 RPL5 TNFSF12 ITGA1 TNIP1 ARLN ANAPC16 ZMAT3 ZC3H7A TCEA1 SNRPN CD99L2 UXS1 KTN1 DNASE1L1 ACKR3 DNAJC3 PKD1 RPS21 TMEM47 MMP2 AP1S2 ISLR ATXN7L3B THUMPD1 PLEKHA3 ZFYVE16 SZRD1 TMEM59 PTTG1IP RAMP1 TCF21 FSTL1 ATP1B1 ILK LY6E GLRX TKT BASP1 ARRDC2 ANKRD12 NNMT NABP1 EIF3E TCF4 SPSB1 MAOB ANGPTL7 VAMP3 LAMTOR5 NOL7 SPCS2 MRPL33 RAPH1 CTSZ RPL39 GLIPR1 HSD11B1 MOCS2 OAF SPRY1 SH3GL1 NQO1 MAGOHB SRGN UBE2V1 PTPRA RSRP1 NDUFS5 TNFSF10 LBH PFDN4 ZBTB44 SCARA5 CD63 IGFBP3 CDK4 EGFR SMARCC2 CTSH DSE PRMT2 ACADM HLA-A HMGB2 PDE4DIP TMEM50A SPRY2 PSENEN SVBP NUDT4 CFD NDUFA5 TNFRSF12A CIBAR1 HIP1 LANCL1 PCK2 FAM204A KLF10 TSPYL1 C16orf89 LXN PRPF6 PKD2 MMGT1 CTBS HSPB1 PLS3 RPL38 RPL36AL SOD2 RYK RPL26 WWTR1 SUMO3 NUCLEOLIN NME7 OLFML3 ANXA11 CAV1 TMEM50B FOXD1 SNCG IMPDH2 CSGALNACT1 DHX40 TTC1 PTGFR DDB2 LIX1L RPS20 NDUFB5 TXNIP C1QTNF7 FAM89B RHOC MT1A TPD52L1 COL12A1 EHBP1L1 LSAMP APCDD1 SMOC2 C1R FOXC2 CPB1 RAB11FIP1 TMEM107 CTNNAL1 TNRC18 CREB3L2 MYL12B TLN1 CDC42EP1 MGAT4B SSR2 GPRC5C RBP4 CYTL1 NXPH3 MPZL1 SAT2 SLAIN2 GRAMD2B PFN2 HERC2 LRPAP1 SFRP2 CBLB XRRA1 PRELP CCPG1 ARPC5 RPL21 ATP5F1B CHMP4B LMNA TES SYNPO CDC42BPA OSR2 PTGES UQCRFS1 LOX HAGH UQCC5 MAP3K13 JAK2 SPON2 AOC3 STUB1 CDK5RAP2 CRABP2 PSD3 PTPA RPS9 F10 IL32 LIMS2 LIMA1 HSPB7 CFL2 CMAS DDX3X OMD POLR3GL TBC1D5 FZD8 ARHGAP22 RBPMS MRAP2 RANBP2 ITM2A COL8A1 FBXO22 EZH1 MBNL1 ADCY3 S100A13 ANKH FBXW11 RPL18A PTMS OSMR PCDH10 MT-CO2 NDRG1 SERGEF TGFB1 WLS TSKU ZNF770 CX3CL1 CELF2 PPDPF OLA1 SVIL LRP6 CDC42EP3 YWHAH YBX1 PDGFA GALM SLC1A5 SKIL UBALD2 ZDHHC21 HSD3B7 RPL29 LTC4S DYNC1I1 PLAT COX8A FRG1 ADARB1 CCND2 MGST1 ACTN1 SDF2L1 AHCTF1 RPS18 CD58 CALM2 ADD3 TCEAL3 PPP1R12B NDUFB2 GMDS MTLN ANTXR1 DPP7 CASK VPS41 ACYP2 CABIN1 RDH10 MAP9 CAMSAP2 HOOK2 RPS25 IFI6 TPI1 SEC61G C1orf198 COL3A1 UBE2L6 NOTCH3 PEAK1 FCHSD2 PHYKPL AEBP1 KLF6 THBD GADD45A NCALD ALDH7A1 PLK3 MGLL ANO1 PGRMC2 CAST RCAN2 CUTC SYNE1 CMBL EPHX1 SELENOS CTSD PGLS ERRFI1 CTBP2 RPL36 TCEAL2 IVD MZT1 EGFL7 RPLP1 RPL37 UPF2 CHST1 VAT1 MAFK NPDC1 ZNF704 IRS2 COX6C MAN1A1 S100A11 SP100 SGIP1 PLCG2 C17orf58 CCNL1 C14orf119 SLC22A17 RERE ELK3 KNOP1 BHLHE40 EOGT ID3 FBLIM1 TSPAN8 SREK1IP1 CRYAB APBB2 NOX4 PSMB2 PKIG FN1 SMIM14 PTPN14 SERINC3 MVP PIR GPM6B IDS HEY2 KIDINS220 SPTSSA CA5B CFAP298 RGS3 PRPF8 APRT DNAJB4 HOXB7 ERCC6 ARHGDIB CD151 APOL2 RASAL2 COX7A1 GAMT OXCT1 CYB5A LPAR1 NME4 CPQ FABP4 UTRN KRTCAP2 CDH13 ITGA10 NAMPT C12orf75 SPIDR ORAI3 HMGN1 DSEL MANSC1 CRIM1 NRDE2 MARVELD1 SPINT2 KCNK15 CLU UGDH USP46 ANXA2 RAB18 SUN2 CYGB ABCA10 KLC1 MEA1 MYH10 DDAH2 IFRD1 SDC4 FBXO32 SLC26A2 MEAF6 LRRFIP2 THRB ANGPTL5 ZNF532 SOS1 REEP5 CHPF DAZAP1 KCNMA1 RPL31 KMT2E CRIP2 PRNP H2AC20 INSIG2 FOSB RSU1 THUMPD3 RPL34 PARVA GPC1 HSD17B12 HK1 MAGED2 GBP3 FBLN5 SASH1 PDE1A AKAP9 ID4 CAPNS1 NDFIP1 HSP90B1 MAP4K4 FBLN1 ARL1 TPT1 PIM3 ABHD2 IGBP1 KDELR3 GEM SNX21 MTRF1L PDGFC PIK3C2A EIF4EBP1 LDHA PLAAT4 CHCHD10 RTN3 CAPN1 ZFAND5 HSPA2 TPR VAMP4 DAAM1 GFPT2 CD34 SEM1 ATP6V0D1 PDGFRB CDK11B DDX6 LPCAT2 PDLIM1 PRDX1 TRIP10 GLRX5 NR4A1 NCKAP1 TNFRSF1A EVA1B MACF1 ADIRF ADA CAPN7 PRMT1 CALM3 CETN2 GOLGA4 AOPEP SHISA4 LRRFIP1 DNAJC10 CDIPT KHDRBS1 SRSF8 PSMG2 ADAMTS1 CD82 ISM1 TTLL7 IMPA1 TMEM219 TBL1XR1 PAFAH1B1 TM4SF1 EMP2 EGR1 UBE2E2 UQCRQ PHC2 HP1BP3 ARHGAP29 UBE2H ENDOD1 RHOQ VWA5A PDHA1 ARL5A GAB2 CD200 DLC1 CCNDBP1 CYP7B1 TMOD1 FCGRT HDAC7 TYMP FSTL3 HP TMEM176A SUGT1 RPS15 VGLL4 ACTN4 CCL2 TUBB VPS13A GRN MEGF6 BSG HOXA5 HIRIP3 LGALS3 TM7SF3 SCAPER SPTBN1 AHCYL1 TSLIG3C RPL13 EIF3K BOLA3 SPAG9 MYEF2 SRM CALCRL DYNC1I2 GNB5 CDK2AP2 PRXL2A ZNF326 SH3BGRL3 ZFP36L2 SCN7A SAP30 BDH2 CEP126 ZNF331 MT-ATP8 EPS8 AGTR1 FAM32A JAK1 TCEAL4 RB1 P4HTM TUBA1A VIM C1QTNF2 ANTKMT PRCP PPP1R12A PGD CRTAC1 NTRK3 INHBA PRDX3 ATP6AP2 RPLP0 C1QTNF3 STOM PDPN CARHSP1 CHID1 RPS5 COL6A3 CDH2 ATP6V0E1 TAX1BP1 RPL9 BCAT1 PHGDH CGNL1 ACTA2 KCNK6 CEBPD AXL RPS27L HEYL CCDC28A CAMTA1 BTG2 DCBLD2 ETV6 IER3 ATP5MG ZMYND8 BTG1 VOPP1 GNAI2 ANK3 KMT5A ZNF503 LHFPL6 MGP CP ABCA6 SBDS INAFM1 FAM13B TSTD1 LAMA4 CD248 PREPL RPS27 FCHO2 NT5DC1 EIF3I RARRES2 VEZT GJA1 SLC16A7 MAP1A LTBR FOXC1 KIAA0040 TM9SF3 RPS2 IGFBP6 SERPING1 SLC48A1 NAP1L4 CHCHD7 NOL3 FTH1 LRP1 CHRDL1 MT1E PRKACA ART4 CPED1 ITGA8 TSPYL2 CAPG MIA2 GOLGB1 TRIM22 HNRNPDL ETV1 FLNA CCNI HIC1 MYL9 SON YBEY MIER1 SLC27A3 PALLD EBF1 PAPSS2 LIMS1 CYSTM1 NFKBIA MZT2B OFD1 REEP3 EMILIN2 C3 PHTF2 SLC75A1 MFAP2 BZW1 CXXC5 RNF11 ECRG4 EIF3J IGFBP2 DCTN3 SPECC1 APEX1 ZRSR2 RIN2 SLC41A3 SHROOM3 TMEM160 ZMAT1 GPX4 MCUB PRDM6 LTBP1 STX2 YPEL2 PLAGL1 HPS5 TIMP3 KLF15 MYO1D FAS RPS8 RWDD4 RHOB RAC1 PDIA3 ARHGEF26 MRAS NME2 SERTAD1 ADGRE5 GNG5 RSL1D1 NDUFB4 CDC73 KCTD10 KIAA1143 TMEM204 GAS7 CCDC146 CNN2 HECTD2 COX6A1 TCEAL9 HSP90AB1 NDEL1 TARS3 PSMD7 MCL1 PRP4K ATP5MK NEXN COMMD6 LAMP1 ANGPTL1 PPP1R15A CALHM2 PLPP3 SLPI SH3BGRL CC2D2A WNT5A DRAM1 RPL22L1 UAP1 IQSEC1 NFE2L2 ING2 CHMP5 TARDBP FBLN2 GTF2A1 TMEM237 ZFPM1 FGFR1OP2 NEDD4 NAV2 CREBRF OST4 A2M ATOX1 SGCD TSR2 PDE5A CD302 MYADM APBB1IP TFPI2 ODC1 FAP PSIP1 WASHC1 RNF214 DAP SSB SGCG NDUFB6 PTX3 TPST1 PDCD4 ANGPTL4 LMO3 HMCN1 TSPAN3 PLCXD3 ABLIM1 LIMCH1 EFHD1 PHACTR2 IMMP1L STMN1 FABP5 S100A6 PRXL2C GLIPR2 TTC19 PELO CENPC CSRP2 FILIP1 EFR3A STXBP6 IGFBP7 SPATS2L SPOPL FRMD4B IL6ST OXR1 UNC5B HNRNPM RNF217 EIF4A1 RPL28 PTPRD RAI14 TSLIG2 HNRNPA1 ICAM2 CADM3 PDGFRL SYNM GALT FOXS1 INMT SVIP TPM2 ALDH3A2 MPDZ GRINA CAP2 JMJD1C EIF5B PPP4R3A CD59 EDEM2 ADGRD1 RHOJ ZNF302 GPX3 COL5A1 EPB41L3 NPR1 NSRP1 PPIG MYLK TCEAL1 SLC39A1 GOLGA3 MAP3K3 MRPL23 EXT1 MAP4 MTHFD1L KLF2 MDM2 TINAGL1 SENP7 CMTM3 CSDE1 UBL5 CEBPB C1orf54 DDX50 SHTN1 COL18A1 IGF1R KLF9 KCNT2 FBXO21 SECISBP2L ATP6V1F ADI1 CD9 COX17 SRSF9 GAS6 CDC37 RPLP2 PALM SORT1 DST DCLK1 SEC11C MICAL2 HCFC1R1 LMOD1 HRCT1 RAMP2 SMC3 ALDH1L1 TIMP4 GAPDH MTCH1 REV3L DDX18 TSHZ2 FXR1 FGF18 NTHL1 SH3BP5 IFI35 ABCC9 ZMIZ1 TIMM13 MEF2A FYN DOCK7 CCSER2 YWHAZ LAYN GTF2I HIGD1A CEBPZ CRELD2 BGN KCNK17 LAPTM4A LAMTOR1 SKP1 HTRA3 NINJ1 ARID4A BANF1 BCAP29 RHOA STMP1 SOS2 COL1A2 CYLD CEP63 DEMA1 ENPP1 GAB1 BACE2 FAM107B RANBP9 TLE1 CYP1B1 WNT11 YPEL5 TAF9 OSGIN2 MARCKSL1 IER2 LRMDA CCDC107 FADS3 PLEKHA1 BOD1L1 HES4 C11orf58 ABHD14B TALDO1 PRR13 ABI2 CD276 ANXA3 CCDC112 CHRAC1 SELENOW TTC39B PEBP1 SERINC1 ASS1 NBL1 CSRP1 VMP1 RPL12 PCBD1 FTL COX6B1 QSOX1 FXYD1 CCN2 NEO1 ITPRID2 NUPR1 GLUL RASSF4 LDLRAD4 GPATCH11 RPL22 EXOSC6 TMCO1 HYOU1 JAM3 CNTN4 TOMM5 SUGCT CTDNEP1 LEPROTL1 DKK3 XIAP PLEKHA4 CFAP36 BCLAF1 RILPL1 PHLDB2 SERTAD4 CTDSPL SIRAL2 INF2 DCN ERBB2 HMGB1 SND1 UBE2D3 GAP43 FEZ1 C1orf122 ETS2 TLE4 RBMS3 SKAP2 KCNMB1 SYNJ2BP MAPK3 EPAS1 AP2S1 CSF1 ARL6IP1 NUCB2 AVEN NDUFA3 PRRX2 SGK3 ATP5F1D ALCAM CCDC80 ANP32B NDUFA1 EMD ELL2 MTRFR MSH3 FKBP1A KCNE4 FAM180A CDO1 BLOC1S1 CTSA FLOT1 JUP RABGAP1 AKR1C3 ASPN PTP4A1 GSTT2B NDUFB1 COL4A3 MT-CYB SORBS3 NHERF2 PPL BCL7C MFAP4 ADK PDCD10 ASAP1 SEPHS2 HMGN5 GUK1 CD68 HIPK2 MDK CYP20A1 R3HCC1 IFI16 TMED2 ITGA11 ATP1B3 RCN3 HSD17B11 H3-3B PET100 SVEP1 GFPT1 ATP5ME VSTM4 COPRS FBXO25 CES1 SOCS4 MAP4K5 WBP4 MAOA MRPL3 TSPO RILPL2 THSD4 TMEM14C RPL14 PNRC1 OCIAD2 TSPAN9 PFKFB3 CTHRC1 EEF1D ADH5 GNB4 MT-ND4L DDX5 RRM2B STK17A ABI3BP TNFAIP6 HNRNPF MIF MT1X BLVRB LAMA2 DHRS4L2 ATP6V1E1 JUND SCP2 PPA1 GARRE1 HNRNPA0 GATA6 R3HDM2 GUCY1A1 CAMK2N1 BHLHE41 C11orf96 HSPB8 SH3PXD2B FHL2 G6PD NUDCD3 TMEM258 SLC29A1 DSTN JAG1 H2AC6 TMEM176B DYNLT3 COL6A2 SPARCL1 PIN4 OGN CLEC14A COX7C SDCBP ZNF33A SCAF11 ANO6 EIF5A PDXDC1 C5orf15 MYCBP2 SRP14 RCN2 WASF2 CHMP1B CTSK BAG1 FIBIN ANKRD29 AKTIP ABCA9 PAPSS1 DDX42 PSMA4 CRIP1 ITGB5 ZFHX3 TEAD1 ERBB4 SLC25A4 PBXIP1 PHACTR4 ZNF593 FAU LMCD1 TXN2 NIFK NFIL3 EMC3 GULP1 EIF3F IL13RA2 MGARP RDH14 TJP1 NEK7 DOK5 PLXNB2 COMTD1 RPS23 PDGFD RGS2 PXN RNF181 APOL3 CLEC3B RWDD1 ITGAE ANPEP GATAD2B BEX4 ZNF106 ABCA8 SSPN SRPX KMT2A ARID5A DMKN ARHGEF9 MXRA7 SOD1 MYL6 HABP4 MYO1B PTPN1 ZBTB10 ELN MMP14 SOAT1 GABARAPL1 BST2 PCGF2 SHOC2 UFSP2 ABCE1 PCGF5 SUSD5 AHNAK2 RFC1 KAT6B TNFAIP2 HDLBP ODAD3 SERPINE1 MTPN PHLDA1 IGFBP5 CCDC186 ITPRIPL2 AGTRAP AKR1C2 GABARAPL2 PTGIR COMP ZFP36 ALDH1A3 CLIC4 MPST SH3GLB1 NT5C EPB41L2 MAML2 LRRCC1 POLE4 UACA BZW2 CALU KRT10 SOD3 FAT4 OAZ1 ZNF358 MRNIP LARP6 SH3BGR LTA4H RPS26 NFAT5 CALD1 HYI SOX4 PMVK TMSB4X TSPAN4 NSUN6 HTRA1 GNAS TMED10 PPIP5K2 TNNT3 CDC50B AKT3 FAM177A1 PBX1 UBQLN1 MT-CO1 COXFA4L2 USP12 IFITM3 ZFP36L1 CBX5 LMO4 ZNF385D CMKLR1 MSX1 MSI2 KIF1C SULF2 ARPC2 G0S2 IFITM2 GOLIM4 DEPP1 COL1A1 TOMM7 MATN2 NR4A2 NME3 ROMO1 TMEM25 SFRP1 PABPC1 METTL5 MEDAG CERK JMJD6 DOCK5 COX7A2 PSMB9 ARHGAP10 CDH11 CD81 ANKRD35 YIPF2 CAVIN2 HNRNPH3 ING1 LTBP2 IER5 PROCR APOD CDC50A VCP VASN GALNT15 DIXDC1 ISCU ID1 TGFBR3 ADNP SRSF3 ADM POLR2I FXYD5 ZCRB1 REST DYNLRB1 NMRK1 MT-ND6 SMAD7 SLC40A1 NSMF ANTXR2 ISYNA1 CTSL SNRPA HAND2 ATF7IP ZC3H6 SULF1 MAGT1 FOS S100B HEBP2 AKR1C1 UBE2R2 LRRC23 CREB5 SESN3 DYNC1LI1 CPPED1 PLOD2 RAB31 PLSCR4 SMAP1 AKAP12 NINJ2 RACK1 ECM1 XG PLIN3 SLC38A2 SERTAD3 HGF MAPRE2 BLVRA ARMC10 ITGB1 NUAK1 H4C3 FUNDC2 DNM1 EBF2 PHF10 TPM4 MARCKS MFAP5 SNX18 ZDHHC2 PIK3CA DHRS3 COPS9 DNAJB6 LPGAT1 BTF3 ACTR1B UBE2Q2 ERG SPON1 MT2A FGF2 AIG1 TAGLN AZI2 ANKRD37 SLFN5 CANX RPS27A PODNL1 DDR2 MRPL52 ADAM33 SGCA ARFGAP3 COXFA4 METRNL NIBAN1 LTBP3 RPS3A IL18 MAP1LC3A STEAP2 BBLN PM20D2 PPP1R14A COL4A4 BMX MAP1B PXDC1 HES1 VIT PKM PTK2 IRF2BP2 SEMA3C SYNGR1 TNXB KIF5B TRIB2 ANO10 MYO6 PRICKLE1 CALR ITGBL1 METRN CALCOCO2 CYTH2 IGFBP4 CPT1A TCHP PCDH18 PDLIM2 TGFBR2 ASCC3 SMAD3 BNC2 FRA10AC1 MORF4L1 SEC61B ARRDC3 PPP1CB NET1 EEF2 CCNH COX20 CBR3 REXO2 SFXN3 HLA-B TMEM100 COG5 DMD PMEPA1 FAM229B PPIA JDP2 FKBP2 NOVA1 ERLEC1 SSR4 DUSP1 C1S TMX4 AQP1 SFRP4 PLTP MXD4 SLC39A14 ATP5F1E IL15RA HSPB2 RO60 CD2AP HDGFL3 HSPA5 DIPK2A PSMA3 SYNGR2 MIF4GD BBX CCN1 MCUR1 LIN7C FRZB SDCCAG8 PRKG1 SPIRE1 PRTFDC1 TNS1 TXN CYBA LIFR TMEM248 ABHD5 ELOB BIN1 PPP4C MAFF PLA2G2A AOX1 STX7 PRRX1 PTGIS CHST12 CYP4B1 NAPG VPS28 TTC3 FAM3C SLC1A7 PLPP5 NCBP3 PACSIN2 ALDH1A1 CWF19L2 MGAT1 ASAP2 TMPO GASK1B BNIP2 C1orf21 NR1D1 FHL1 HEXA TMED4 HNRNPA2B1 RTN4 PDK4 PODN NEDD9 PTGES3 DYNC2I2 OLFML2B ARL14EP SLC2A4RG RNH1 PPM1K TULP4 PAWR NID1 CMSS1 CDC42SE1 C12orf57 PDP1 RPS17 SETD3 ADAM9 TNFRSF11B AGA ETHE1 VDAC2 ADH1B GPNMB BROX SKI FBXO42 STAU1 PHB2 STAG2 COTL1 MXRA8 B4GALT1 TNS3 UQCRB TMEM98 THRA RALBP1 LARP7 SWAP70 DYRK4 HLA-C SKA2 S100A10 PLK2 SELENOK SAMHD1 MPPED2 DDIT4 FBXL5 C5orf46 SUPT5H RORA METAP2 ARID4B LSM10 KANK1 PTPN11 RGL2 TRIOBP ROCK1 MIMS2 CCDC50 CHMP3 RNF130 CISD3 FAXDC2 SPEN LDHB LRRN4CL NPC2 C9orf78 ATP10D CDC42EP5 RESF1 RUNX1T1 BMP4 VEGFB RGCC SORBS1 CCDC69 MKNK2 CALM1 RNF19A PDLIM5 PPP1R3C GAS1 NDUFC1 WIPI1 PCDH7 YAF2 EIF1B LSP1 NDUFB7 MAST4 RFTN2 NPTN RAD21 NAGLU LTBP4 SYAP1 MAP4K3 KLF3 MYH9 THY1 STK38L NENF HERC5 PDE3A RPS19 PSMB5 TSPAN6 SNAP23 WASL RDX ADAMTSL4 LDOC1 SLC43A3 CLTB RNF24 H1-2 STEAP1 NIT2 PALMD EBAG9 ITPR2 TM9SF2 TSC22D1 BCAR1 DAB2 SET STK17B ACAA2 MYL12A GLS TRIO LAMP2 TWIST2 IK SFT2D2 IL33 CCND1 CRNKL1 PHYHIP GADD45B SMARCD2 MT1M TAF15 TBC1D1 PREB HLA-E BDP1 ADH1C SDAD1 SARAF PREX1 ICAM3 XPC FAM228B PPP1CA KIF3A NUB1 TLN2 PSMB8 ATRX BOC ANK2 CFH PPP2R2A RRAS H1-4 SRRM1 YBX3 FGL2 C18orf32 FMO2 RSRC2 PLEC RAB21 CDKN1A DUSP26 EBPL NSF RPS29 RPS15A SDF4 MGST2 COL6A1 PGM5 SRSF5 CARMIL1 POFUT3 CSRNP1
Column: mmc7.xlsx-FB_ASC_DESC-FB_ASC_DESC_the_DEGs_between_ASC_and_DESC_Fibroblast

Paper: PMC12802643 (part 1 of 3)
